Paper: PMC3373176
Source: Rummagene, which extracts columns of genes from supplementary tables. Genes are given as human symbols even where the study used another organism, and not in the table's order.

Column: v1.xml-Table_2-Unnamed_1
Genes (7): CUL1 EZH1 MBD2 MBD4 MBD5 MGMT MTHFR
